Paper: PMC3196532
Source: Rummagene, which extracts columns of genes from supplementary tables. Genes are given as human symbols even where the study used another organism, and not in the table's order.

Column: v1.xml-Table_1-Chemokine_Integrin
Genes (11): CCL1, SELL, CCL19, CCL20, CCL17, CXCL13, CCL2, CCL28, CXCL12, CCL4, CCL22

Column: v1.xml-Table_1-Receptor
Genes (9): CCR2, CCR4, CCR10, CCR8, CXCR5, CCR5, CXCR4, CCR6, CCR7
